Paper: PMC4977872
Source: Rummagene, which extracts columns of genes from supplementary tables. Genes are given as human symbols even where the study used another organism, and not in the table's order.

Column: 12864_2016_2947_MOESM1_ESM.docx-6-WikiGene_name
Genes (12): PPARD NRIP3 PTX3 CDC42EP2 CST3 CFB TSPAN7 VPS25 STOM HEATR1 GBP1 ARG1
